Gene lists read by software from the paper's tables and supplementary files (Rummagene). Names were converted to human gene symbols, whatever the organism studied; row order is not kept.

Genes (483): IRF2, ZNF189, NFATC4, ZNF35, ERF, LMX1B, ZNF768, CUX2, TFCP2, HES1, BNC2, HEY2, POU2F3, GATA5, VAX2, HOXD3, FOSL2, REL, DMRTC2, MEIS2, FLI1, HOXA1, PITX2, GFI1, PGR, ZBTB26, ZNF610, ZNF257, DMRTA1, ZEB1, TEAD4, ZNF93, TWIST1, FOXB1, GCM2, GABPA, ZBTB7A, SOX9, BCL11A, EBF1, TEF, ATF3, MYBL1, VAX1, ZNF214, FOXA3, ZSCAN21, LHX5, BARX1, ZNF740, ZBED4, SRY, ZNF708, NFIA, ZNF354A, DUXA, BHLHE22, ESRRA, ZNF547, CEBPG, MEOX2, ELF3, TCF7, EGR4, ZNF449, NFKB2, BATF3, PITX3, TEAD2, LBX2, POU3F1, FOXH1, HOXD9, ZNF281, TCF7L2, SOX8, PDX1, ETV5, FOXC2, TEAD1, TCF12, ELK3, DPRX, POU5F1, SP2, PAX8, PAX9, ELF1, MIXL1, JDP2, PATZ1, ZNF677, LHX9, BSX, HNF1A, ELF2, LHX2, NFYB, MYB, ATF7, ELK1, PRRX2, UNCX, DLX1, ZNF85, ZNF417, NR1I3, KLF15, POU6F2, ZNF784, GSC, ZNF136, MEIS1, IKZF1, RORC, CEBPB, NFIL3, PITX1, JUNB, FOXA2, SIX2, SOX18, IKZF2, OVOL2, ZBTB17, ELK4, OTX1, ZNF263, FOXK2, FOXL1, MYOD1, EOMES, HOXC4, BACH1, TFDP1, SPIC, NKX6-3, FOXD3, RAX, KLF9, NEUROG2, TBX4, LIN54, SHOX, ZNF148, HOXA4, ZNF175, SCRT1, ZBTB24, NR4A2, ETV3, SP3, TFEC, KLF2, FOXN3, ATF4, USF1, LHX6, FOXA1, HOXC8, ZNF211, DMRT3, E2F6, STAT3, VENTX, RHOXF1, TBX15, HNF4A, MZF1, SATB1, MYF5, GSX1, TBX21, ETV6, KLF3, NFIC, TBX2, TFAP2A, GATA4, NKX6-2, HOXA5, KLF12, POU6F1, VSX1, SOX4, RFX7, ZKSCAN1, RORB, NFYA, POU3F4, ZNF549, MEF2D, NFE2, FOXO4, MNT, HLF, CDX4, FOXD1, TRPS1, SMAD2, RELB, JUN, TCF4, CREB3, NOTO, SP1, HOXA6, ARNT2, HNF4G, FOSL1, YY2, HOXB3, NR2C2, MSANTD3, TBX1, ZNF524, HOXC13, POU1F1, PRDM1, NEUROG1, PAX1, RUNX3, NFYC, TFEB, SPDEF, LMX1A, IRF3, KLF7, SOX15, PAX6, HES6, NR4A1, ZBTB32, ZNF558, PHOX2A, POU4F2, STAT1, SOX2, HOXB1, GBX1, OSR1, RELA, HOXB2, MSC, MLXIPL, HOXD11, HOXA7, MITF, DLX6, ZNF324, ISL2, KLF1, ZBTB14, GBX2, MAZ, ZNF766, MAX, BARHL1, TBR1, GATA6, TFE3, PAX4, TCF3, FOXG1, CDX1, POU5F1B, SCRT2, EVX1, ZIM3, ZBTB11, PBX1, MEF2B, PRRX1, PROP1, ETV2, CUX1, THAP1, BACH2, HOXB7, NR2C1, TFAP4, TBXT, FEZF2, ONECUT2, ALX3, GSX2, ETS1, ONECUT1, IRF8, ESX1, ZNF384, ZNF770, OSR2, DUX4, ZNF680, TFAP2B, NFIX, SOX12, DMRTA2, BATF, CREB1, PAX2, KLF4, FOXI1, DBP, MGA, FIGLA, FOXO6, TCFL5, POU4F3, CREM, DRGX, FOS, SP5, NKX2-2, TBX20, EGR3, ZNF184, MSX1, VSX2, MAF, GMEB2, ZNF317, NR2F2, PLAGL2, ISX, RBPJ, EN2, ESRRB, SOX21, EBF3, BHLHE40, ZBED2, MYC, TLX2, ETV4, HOXD8, NFATC3, EVX2, IRF6, ARGFX, HOXB5, ASCL1, BARHL2, E2F8, VEZF1, RORA, ATF2, MSX2, HOXB13, SOX14, NEUROD1, MEOX1, USF2, TBP, EMX1, ZKSCAN5, NKX2-4, SP9, SNAI1, ZBTB6, HOXA3, PBX3, HOXB4, FOXS1, NRL, MXI1, MYOG, MNX1, HOXA2, ZNF24, TBX5, HOXB6, ETV1, ONECUT3, SMAD3, SPIB, GSC2, PHOX2B, PBX2, POU2F1, HOXB8, TFAP2C, ETS2, KLF6, KLF10, HMBOX1, SIX1, PKNOX1, KLF5, OLIG2, POU2F2, GRHL1, MEF2C, MEF2A, HOXD4, MAFK, CEBPA, FOXP4, HIF1A, TBX18, ZNF8, SOHLH2, JUND, HNF1B, HAND2, CREB3L4, SP8, BHLHE23, ETV7, HES2, POU3F3, HOXC9, TBX19, PAX5, SNAI3, CEBPE, HESX1, CDX2, SREBF2, MYCN, FOXP2, IRF7, XBP1, TCF7L1, ELF4, ZBTB33, RAX2, HOXC10, ZNF341, FEV, TEAD3, CLOCK, EN1, KLF16, HSF2, NKX2-3, KLF11, NKX2-5, POU3F2, HOXA10, SNAI2, GRHL2, BARX2, SOX13, LBX1, FOXC1, EHF, PAX3, ZNF692, POU4F1, RFX4, FOXF2, FOXK1, NKX2-8, EGR1, RUNX2, OLIG3, HOXB9, GATA1, MEIS3, TBX3, ZNF675, SREBF1, ZNF652, ZBTB12, SP4, CEBPD, OTX2, EMX2, NKX6-1, HINFP, FOXP1, MAFF, ZFP57, KLF14, FOXE1, FOXP3, FOXD2, SOX10, IRF5, CTCFL, GATA2
Column: 40104_2025_1318_MOESM2_ESM.xlsx-S15-Unnamed_3

Genes (289): MYOG, SPIC, ASCL1, RORC, TCF21, CDX2, POU4F2, NFYC, HOXA9, ZNF354A, MEOX1, NKX6-1, HMBOX1, NKX2-5, FOXD2, POU5F1B, ONECUT3, HOXD4, HIF1A, POU4F1, POU4F3, MYB, DMRTA1, MNX1, MEF2D, PBX1, PITX1, RUNX3, HOXB13, MEF2B, HOXB8, RHOXF1, HOXC12, FOXD1, HOXD9, DLX6, GSX2, POU2F3, FOXO6, GSC, MNT, CDX4, GATA2, FOXP1, PHOX2B, NFATC3, EMX1, POU1F1, DMRTC2, RELB, ALX3, ESX1, HNF4G, PRRX2, FOXC2, GSX1, FOXK2, ESR1, BARX2, RORB, BARHL2, VEZF1, HOXC10, TCF7, MEIS3, MSC, SOX4, NR4A1, ZNF85, TCF7L1, PHOX2A, PROP1, HOXB9, ZNF677, BHLHE40, HOXB3, HOXA7, HOXC4, VENTX, HSF4, FOXB1, LHX5, FOXP2, RAX2, PBX2, OLIG2, MIXL1, FOXA2, MXI1, HOXD11, POU2F1, OLIG1, CDX1, SP5, HOXB5, NR2F2, HESX1, TLX2, IKZF2, CUX1, ONECUT2, HOXB6, LMX1B, LBX2, NFIA, FOXP3, FOXL1, NHLH1, POU3F1, BHLHE22, ISX, POU3F2, FOXA3, NOTO, POU3F3, SIX2, TFCP2, OTX2, BSX, ZNF652, PAX3, BCL11A, TFAP2B, OLIG3, SOX15, PAX4, VAX1, MYF6, ZNF184, POU6F1, ZIM3, ZNF317, ATOH7, VSX2, FOXS1, MEF2A, ZNF766, STAT1, LIN54, ZNF281, POU6F2, TFAP2C, NFATC4, HOXB2, TBP, TEAD1, LHX6, GATA5, ISL2, GATA4, GFI1, CUX2, TFAP4, HOXD10, HOXD12, HOXA5, EN1, FOXE1, NR1I3, ZNF214, NKX2-3, DPRX, RORA, CEBPD, GATA6, ONECUT1, SMAD2, NEUROG1, PRDM1, SOX8, LHX2, LBX1, SATB1, HNF4A, MSX2, FOXF2, MEIS2, TEAD2, ZBTB26, HAND2, RAX, EVX2, FOXN3, DRGX, FOXP4, HOXA4, PITX3, SRY, NR4A2, FOXH1, NKX6-3, NFIC, EN2, BHLHE23, NEUROG2, SOHLH2, MAZ, UNCX, STAT3, FOXK1, ZNF148, DLX1, NEUROD1, RUNX2, BARX1, PRRX1, TEAD4, HOXA10, HOXA2, NRL, HOXD3, MAFF, GSC2, FOXI1, FOXG1, HOXB4, GBX2, NR2C1, HLF, OSR2, FOXA1, FOXD3, HOXC8, ARGFX, POU5F1, DUX4, ZBTB32, SIX1, HOXA6, DUXA, FOXO4, TWIST1, OTX1, HOXC13, SHOX, ZNF418, FEZF2, ZSCAN21, ZBTB12, EVX1, EMX2, MZF1, MEF2C, MAX, FOXC1, ZBTB17, MYF5, HOXB1, DMRTA2, HOXC9, PGR, BHLHA15, PITX2, HOXD8, BARHL1, VAX2, NFYA, ZNF680, VSX1, NKX6-2, POU3F4, NKX2-2, HOXB7, LMX1A, ESRRA, IKZF1, ZFP57, MEOX2, GBX1, HOXA1, LHX9, DMRT3, PDX1, ZNF341, HOXA3, RBPJ, NFIL3, HOXC11, SOX10, ZNF263, TRPS1, ZNF384, GATA1, MSX1, ZBTB18, TCF7L2, ZNF35, CREB1, MEIS1
Column: 40104_2025_1318_MOESM2_ESM.xlsx-S15-Unnamed_20

Genes (1744): CMC2, BTC, IRF3, COL5A3, ADGRV1, MTUS1, COL23A1, RTN1, PLA1A, ARK2C, TEAD4, CDK2AP1, TCF7, MPZL3, GRID2IP, ALDH1A2, FZD5, IDH2, ABHD17C, CYSTM1, GPRIN3, SPDEF, MTCL3, PLA2R1, RIPK3, RGMB, CLN3, CFLAR, SEMA6A, FBN2, FRAT2, ZNF696, CACNA2D1, DAAM2, LAYN, IL31RA, ADAMTS3, STARD5, HDHD3, GALNT1, MYRF, ZNF157, SLC2A13, AGXT, ENPEP, RNF34, FOXS1, ROR2, PNPLA1, ASGR2, SLC27A2, STX1A, FAM178B, PECAM1, EFHB, FAM163A, PTPRS, NAMPT, PLCD1, CTSV, TNK1, ATP6V0A2, CCND3, NPTX2, TTYH3, MAP1A, MTUS2, KCNK5, NPC1, MS4A8, SERHL2, KERA, PIR, FGF21, ADGB, CNTN4, PTPN22, PLEKHH2, SCARA3, FABP3, TLCD5, RAB20, SEMA3F, PPIF, LRRTM1, AK5, RHOBTB1, CD53, SLC7A1, NFIL3, MEP1B, ADRA2B, PISD, TUB, MARVELD3, S100G, IL27, IL20RA, ACSM1, IGF1, ADAMTS14, PSMB8, PCK1, MOCS1, ASGR1, SLC9B2, PPFIBP2, HIF1A, TMEM119, WARS1, BMX, SCN5A, LRRC1, IL15RA, ABCC8, DPYSL4, TJP3, IDO1, LBP, MMD, ATP8B4, GINS3, LFNG, GRN, C1QTNF2, ACER1, SAXO2, SEMA3G, SDS, LIPH, RHOBTB2, SC5D, CLEC4F, SLC39A2, TRIM25, SOCS6, KIF1B, MPPED2, RAB3B, SLC47A1, CUX1, DLGAP1, GREB1, NRXN3, IL33, SERTAD4, SDC2, TBC1D2, RCN1, RARB, ITGB6, SERPINF1, ZNF514, MOXD1, IL15, MARVELD2, IFIT5, PARP14, FN1, ANGPTL8, HSH2D, SAPCD2, ABCA3, SLC16A1, MTARC1, SLC45A3, GLT1D1, SGCE, MYO1D, ACP3, TMEM205, PARN, TOR3A, CA3, PRR15, CPNE5, SEMA4B, PAQR7, ADGRB1, ERBB2, WNT2, RASEF, EREG, LINGO1, KLF4, SLC44A5, UGCG, CACNA1G, LRRC30, KRT7, ADGRA2, UGGT2, PLCXD2, MSI1, SH2D3A, IZUMO1, RTN2, TMEM63C, DRC11, PLLP, FSCN1, EHD4, PP2D1, PPP1R3G, OLFM1, GABRB1, TOGARAM2, PDK4, PPP2R2C, FBXO33, HRH1, SLC2A12, FASN, RET, TMEM100, FAM107A, CRB3, NFAM1, CPT1A, SLC9A2, PGK1, SLC12A3, SBDS, MEI4, DIAPH2, TNFRSF13C, SGPP2, BICDL2, MEDAG, KRTCAP3, SLC25A28, PTPRR, GUSB, INTS9, MEGF10, ARHGEF19, JAKMIP2, SLC30A2, TMPRSS4, TMTC4, AGTR2, MVD, CHRM2, SDSL, MTCL2, SLC15A3, TGFBI, DUSP1, MX2, LIN7A, DCSTAMP, HAL, RNFT2, PALD1, GPATCH11, GLT8D2, COL28A1, PADI4, NPDC1, RCAN1, ABCA2, GDPGP1, MORC3, PLAAT1, C2, PEBP4, BATF2, FUNDC1, COL6A2, GPR143, LMNTD1, LRP10, MTA3, SEC14L3, FAM111B, UPB1, TTLL1, LRRC17, ADA2, RUBCN, FMO2, MKRN2OS, BCAS3, ABLIM3, DPY19L1, ZDHHC2, TRANK1, PROKR2, FAABTP, NYNRIN, PLEKHA7, KCTD17, CD22, CHST11, RBP1, EHHADH, BST1, GAS7, FLNB, EGFL6, COL16A1, APOBEC1, COL3A1, FUCA2, PSMF1, GTF2E1, CDCP1, ZNF385D, NANOS1, DHX58, BAIAP2, SESN3, GRK3, RCOR2, PKDCC, RNF175, GADD45G, CCNB1, CERKL, GIPC2, CHST15, ST3GAL2, CDC50B, COL9A3, ANOS1, CHD5, SYT11, MRPL32, PLEKHG3, RASGRP2, SMARCA1, DACT1, RAB25, IFIH1, MAST2, ARHGAP33, DST, EFHC1, ZNF750, SBNO2, DYSF, SLFN11, STK33, STAC, TIMP2, SLC2A10, SOX17, FMN1, ZNFX1, RNF186, CD7, DDO, INPP5J, UBALD2, TRIL, CLYBL, CREM, ADAMTS9, OXTR, SH3GL2, TTC39B, JDP2, SNAI2, MYZAP, RBMX2, SLC25A38, SDC4, ERBB3, ADRA2A, RBM43, SYNE2, IGFBP7, MEP1A, AGTRAP, KCNE4, NEU1, COL26A1, NIBAN2, CST6, MSLN, ISLR, PGR, RBKS, PROM1, SLC18A2, SH2D4A, CD9, FGR, SLC46A3, TCHH, ACVR1B, TMEM45B, HSPB8, DCDC2, GPR18, CXCR2, CTSC, CACNG4, TTLL6, HEXB, FANCL, COL7A1, ASRGL1, AQP11, RIMKLB, SPAG6, NECTIN3, MDGA1, FBLN7, FBXL22, ELAVL2, ZBTB16, CXXC5, LNPEP, FGD4, CIITA, WWC1, RASSF9, MAGEE2, MFSD6, SCN9A, NPTXR, CRIPTO, ACP5, SLC23A1, PLEKHG6, ECE2, PRRX2, SOX7, ECI2, TRAM1L1, NSMF, FIBIN, CA6, SLC52A3, SCG5, IL6R, RAB6B, LDLRAD3, LAMP5, FBXO40, SV2B, PMEPA1, FYN, CASP8, CHST14, GRHL2, AHSG, MLKL, SMTNL2, JADE2, NET1, HOMER1, FAM110A, NT5C3A, SLC36A2, PIK3R2, SSTR2, SMURF1, CHEK2, PNPT1, SDK1, SYT9, PLAC8, COL11A1, TTL, BMP7, TMEM40, ABHD2, MCL1, FAM110B, OSM, AASS, ANGPTL4, ROR1, FOSL2, EFHD1, ARMCX4, MRC2, FAM161A, TNR, IGSF9, BHLHE41, DZIP1, EID2, MRS2, IGSF21, TINAGL1, FREM3, FOXQ1, GMPR, CNTFR, GALNT6, GCM1, TENT5C, KIF5C, FBXL7, BEGAIN, MGST3, DPEP3, CFH, PLD5, TMEM212, TC2N, FOXP2, SLC5A9, BMP2, RAB17, HSPA6, ABI2, BTBD16, BCAT1, SLFN12, RIGI, GHR, IL22RA1, MEX3B, TSGA10IP, PLEKHG7, JUN, RGMA, OC90, ESR1, RNF114, CDC42EP2, MYH7B, TNFAIP8, LGALS4, BMP6, PRND, UMAD1, PPM1L, TMEM98, KCNIP3, ARID5A, ERLN, CEBPD, SAMD14, RNF144A, SEMA3A, SLC5A11, SCN4B, ADCY8, PSEN1, MAD2L2, WHRN, GCHFR, AKAP7, QPRT, CACNG1, PDP2, PRRG1, EFNB2, ADAR, FOXP4, AQP9, FADS2, SLITRK3, FHIP1A, TTC22, PRSS16, ELF1, IP6K2, IRF6, TTC29, CDYL2, CDH1, RGS10, ITGB8, ECM2, SAMD9, GBX2, HOOK1, PFKFB4, CD109, OGFR, HECW1, FGF10, NFE2L2, SLC4A4, ASL, GFAP, OSGIN1, C2CD2, IFI6, STMN2, FRMD1, ROBO1, CNTNAP5, CORO2B, SORCS2, TAP2, C5AR2, PRRG4, LRRC55, SORL1, TSPAN1, CITED2, CIBAR2, CDC40, FAT2, NKAIN1, CRIP3, PSMB9, CLDN7, CSRNP1, TNFSF15, TFRC, NPR2, HAO1, USP54, CHST2, FGD6, NHSL1, TNFSF10, CCDC159, TRPV6, NECTIN1, ATP2B2, FLRT3, FAM81B, DNAH1, ANK3, SEMA5B, SLC15A1, BDNF, NOSTRIN, FAM167A, CHMP4C, EPHB3, NRXN1, B3GLCT, ABHD1, SH3GL3, SLC60A1, EDN3, CFAP91, MUC4, AQP8, RASGEF1A, ARPC1B, GALNT15, SYK, QSOX1, PLB1, HSPA12A, SLC5A1, PER2, MPDZ, DDIT4, GDPD2, PITPNM1, LIFR, CTH, PKNOX2, KLF6, UBASH3B, RNF152, RASSF1, NDRG3, SSUH2, IL33R, COL1A2, KCNC3, CLDN2, PRICKLE3, IRF1, CACNA1B, FGFR1, SMPX, ACSS1, NAALADL2, TTC7A, SYNJ2, GLUL, TAGAP, COQ7, ZNF274, NDUFAF5, SUSD1, DBX2, OGN, RALGPS2, FGF9, SPP1, SLC22A13, ARHGEF28, CCDC82, SETD7, KIF1A, IKBKE, DKK1, KIAA2012, SFRP2, PROS1, HECTD2, NRG2, SNAP91, SUFU, IFI44, TIMD4, LHFPL2, GALNT12, PSMA2, CRABP2, TMEM132B, CAMKMT, PGAM2, PPA1, KIF12, DIO2, SCPEP1, ZFHX4, RPH3AL, GINS2, ANTXR1, SLC27A4, SCN2B, TDO2, TNFAIP2, SACS, ANXA2, ISYNA1, IFNE, NGFR, POLD3, PGD, GLRX, NRARP, STOML1, RFFL, RBBP8NL, TGFA, SPINK7, RICTOR, TCF15, NCAM2, MSX2, EFS, ALDH4A1, OSMR, CADM1, LDB2, CSRP2, ARHGAP17, EVA1C, LIMCH1, S100B, CDKL4, IGSF10, PSTPIP1, TSPAN33, IGF2BP2, MEGF9, FITM2, GRIK1, NELL2, TMTC2, DENND2D, IRF4, TYRO3, GPLD1, PBX3, PTGER4, CLDN3, GXYLT2, MSMO1, PNPLA2, NEURL1B, TMEM184A, COL24A1, MEX3A, CROCC2, EPHB1, ABCC3, TFEC, TRAFD1, KY, VIPR2, APCDD1, HAVCR2, ZBTB10, NDE1, FOLR1, CEP295NL, OXSR1, IL36R, ADCY5, ACADS, SLC66A1, SACK1G, MERTK, IGDCC3, ARMC12, NECTIN2, AGR2, SH3RF3, GRIK4, ADORA2B, FAM222A, FAM174B, SPINT1, DUSP4, TSPAN13, INSYN2A, RNF128, CNP, WSCD2, HOXB5, COL15A1, STXBP3, PRR5L, CAB39L, TTR, PDE11A, OLFM4, SRPX, CCDC136, TCN1, CTSZ, CAPS, SERINC2, SOBP, TMEM106A, CRABP1, NGEF, SLCO2A1, NR1D1, CPT1C, GADD45B, PNMT, CBX6, SACK1A, IFIT3, PHF11, GPC1, NTN1, PGM5, LAG3, ALDH18A1, INHBA, LPGAT1, NPR3, DGKE, FOXA2, ST6GALNAC3, MNMIP1, SCARF2, NES, LUM, LRRC4B, BICDL1, RASSF8, UCK2, JPH4, DNM3, EPAS1, CDON, TPRG1, RIMS1, CDH18, IL17RD, GJB2, MPZL1, ZC3HAV1, FAM76A, BDH1, IL1R2, ZBP1, FAM81A, TAF3, ZFP36, TIPARP, MAPK8IP1, SLC14A1, TBC1D32, CD207, CALCOCO2, TMBIM1, SCLY, EFCC1, CTNS, TMEM213, WDR17, SMOC2, CMTM3, SLC28A3, FADS6, LRRN3, CTDSPL, ZNF362, ABCB10, CCNB3, PIK3C2A, RFX6, PARP9, FAM221B, COXFA4L2, CSDC2, DEUP1, EMID1, CCN4, PAX8, ATG10, GRM8, COL5A2, SLC16A11, RIMKLA, C5, ATP10A, RPS6KA3, DYDC2, OTOF, OLFM3, EMILIN3, BMPR1B, TREX1, BST2, LGALS3BP, IGDCC4, TLCD1, CERS6, FLNC, AGTR1, ROGDI, NDRG4, TNC, PAPSS2, EPCAM, PTPRJ, ZCCHC2, OSBPL6, SLC22A23, CREG2, MBTPS1, FAS, FRY, GCNT4, SOAT1, IFI44L, C1QTNF4, NKD1, ZNF423, SLC28A1, PARP3, ALOX5, PIEZO2, RNF19B, CMTR2, DTNA, COL21A1, ADA, HES4, BCHE, MC4R, MUSTN1, PGBD5, REXO2, BNC2, BCL2A1, ERAP1, MMP12, TMCC3, CRY1, ADD2, SLC35F3, ANXA10, NME9, KRT14, RGS2, ZC4H2, FEZ1, ADAMTS20, ANO4, NUAK2, ABCC5, RNF39, FXYD4, FAIM2, ATP2C2, ATP9A, DIRAS3, SFMBT2, HTRA1, SDK2, HOMER3, PPP1R15A, EPB41, TRERF1, PAFAH2, FNDC4, PAPPA, KLHL14, MYO1E, PPL, CCDC149, B3GALT1, EPSTI1, SLC29A1, DRAM1, COLEC12, ASTN2, IL1RN, IVNS1ABP, BGN, CCL28, GDNF, NLGN2, CIDEA, MMP17, PIP5K1B, STRADB, BCL2L15, TMEM116, TENT5B, KDF1, TRPM3, EMB, GCLC, TMEM125, NLRX1, PIM3, PLXND1, TMC4, RBM20, TFAP2C, KIAA1217, SLC25A33, PRPS2, DPYSL3, THEM4, DUSP14, ATP12A, UTP18, ITPRID2, GATM, GLIS3, NMT2, RAP1GAP, PIWIL4, UAP1, TRIM21, HERC6, NAV1, ANGPT1, TOX2, FAM171A1, S100A11, TMEM37, HMOX2, LYSMD2, ATL3, B4GALT1, ANO10, STOX2, NUDT7, B3GNT6, GPC4, HNF1A, ADGRB2, AMPH, MYO5B, MDFI, TMEM158, FAM221A, FSTL1, CLCA2, ST3GAL3, SFRP1, BUB1B, SERPINA11, C1QTNF3, LARS2, MAP2, FRRS1L, LOXL1, CIB1, BNIP3, CILK1, GPR150, TRAM2, RTP4, ANGPTL2, FUT4, CLMP, SYNRG, SPEF2, ULK2, PAQR5, ATRNL1, NALF1, ZFYVE27, SRRM3, KLK4, CDK1, INPP4A, LEPR, CLUH, COL6A5, LAD1, MAFK, DMD, TCEA3, AMOTL2, VILL, SUSD6, DOCK5, HOXA10, DRP2, KLF5, CLEC2L, CHN2, BNC1, SQOR, HERC5, ATP10D, PRSS12, CBLC, RNF213, ZNF608, TMEM252, CERS4, FAM177B, F3, TLR5, BSN, NT5DC2, SYT2, PTTG1IP, SPTBN5, LIMK2, P3H4, SLCO4C1, TPK1, NFE2L3, NEFM, TRAF1, PLAG1, TACSTD2, MST1R, SLC16A4, ITGA8, SOWAHB, ZBTB3, SLC2A1, PREX2, ILDR2, STUM, ISLR2, HOPX, AR, SCIN, GPT2, B3GALNT1, KHDRBS3, TAFA3, LOX, TSHZ3, PRRX1, TRPA1, TNFSF13B, HOOK2, CCDC80, SNCAIP, CDH4, SLC35C1, USP2, SPOCK1, SLC5A6, DNASE1L3, MAL2, GPRIN1, KRT80, ATAD1, VANGL2, LRATD2, EMILIN2, MAT2B, BRINP2, TRPM6, PLIN2, TMEM52, EZR, TTF2, ABCG1, F11R, CD79B, SULF2, UBC, PRTFDC1, PCSK5, KCNQ4, SNAP25, TGFB2, HTR2B, THBS2, HK3, VASH1, POF1B, SLC13A4, PYROXD2, WNT16, ZNF185, LY6H, EPHA1, SLC30A5, EXOC3L4, UNC93A, BRINP3, CDH24, SCUBE2, SRSF12, ZNRF2, PCK2, GFRA1, HS3ST1, ARHGEF38, SPATS2L, SLC35F4, PLCD4, PLA2G4A, PTN, LSR, SLC44A4, GABRA4, PARD6B, NDRG1, DHCR7, TGIF2, LRRC38, IL7R, NLRP1, GLRX5, FAM234B, MAFF, VNN1, SLC6A1, IRS2, TSPAN3, PKP2, TMEM132C, TMTC1, EZH2, MB21D2, MTARC2, PDCD1LG2, SSTR1, MBTD1, FRMD4A, RHBDL2, UBE2L6, PI16, CCN6, RGS4, COL12A1, SUSD5, CCDC6, IL6ST, GDF6, SLC25A30, CEP170, CASR, ADAM22, MYD88, GRB7, ST8SIA4, ZNF618, XIAP, PPM1D, UBA7, DTX1, SCNN1B, SKP2, SLC26A1, SLC12A1, ALPK2, MOBP, CMPK2, CCDC158, SCARA5, SLC26A7, CASP3, MAPK15, PEG10, PTX3, APLN, NLRC5, MYH14, NLN, CBS, VWA7, THBS4, SGK1, NTM, LCORL, PLD4, S1PR2, MMP2, USP43, GNG4, LY6E, TMEM176B, CASP7, KCNS2, SERTAD1, DISP1, CWF19L2, ARHGEF6, SPARC, PMAIP1, DHRS12, CEBPB, TNIP3, KIF21B, SLC35B4, MANBA, AQP7, PSD4, MASP1, HS3ST3A1, FOXE3, NOL4L, RIMS2, PRIMPOL, GRK7, HOXA1, FAM13A, TRIP10, CX3CR1, COL1A1, GDA, RASSF2, SCIMP, CCR7, IL16, TDRD9, SLC7A2, PRRG3, MKI67, DDAH1, PIK3R3, PROCR, SLC24A4, PIRT, SUSD4, CAP2, ENPP1, ENPP4, IGF2R, FOS, DNAH9, GCA, KIF26B, EXT1, ETS2, FOXO1, HACD4, RORC, SDC1, CPNE4, SPATA9, ACMSD, AIFM1, ACOT8, STMN1, TSTD1, CDH16, TCAIM, RAD18, RFC2, HMGCR, CTSO, PARP12, MMP1, DUSP2, CXCR1, PRSS8, ZC3H12D, CDS1, RAB29, TIFA, NRIP3, PPP1R9A, PLAGL1, PRKAR1B, STK32C, NUGGC, CDHR5, NIBAN1, MAMDC2, GPR31, DACT2, FBLN1, TULP1, AHDC1, WDR49, PRIMA1, DBN1, DCHS1, GPC3, HNF1B, TRIM26, DAGLA, KCP, IKZF4, SLAMF7, NRK, GPR161, CA4, TCF4, SPON1, ARHGEF16, RPP25, MET, PML, METTL18, APOBEC4, AGXT2, RAB24, PALM3, SNCA, ROBO3, ATXN3, HKDC1, CNTNAP4, CCKBR, CLIC5, FAM227A, EFNA1, GAREM1, CCDC125, HIGD1A, WFDC1, STK17B, RGS22, ALOX12, LEAP2, AMACR, ANXA6, RSAD2, COBL, SLC25A15, ISG15, CACNA1A, BLVRB, SH3KBP1, TDRD7, ATP6V0D2, CDSN, GPR34, RACGAP1, SMTN, MFHAS1, KCNQ3, GCNT1, CLDN4, BACE2, DRC2, MYCBP2, METTL9, TCIRG1, IL18BP, THBS1, ITGA3, GGT1, DENND2A, CXCL9, LAMA4, TSPAN11, TGFB1, EPHA4, GALNT17, PTPDC1, GM2A, NMNAT3, STK17A, OVOL2, SLC25A27, IER5, CRYAB, ANKRD24, ANKRD66, MVP, KCTD1, RAPGEFL1, PTGFRN, NAT16, ZNF467, GPX7, CFAP221, HRC, RSPO1, SAMD5, CDH6, RUNDC1, VAV1, UNC13C, RGS20, IFIT2, HAND1, PLCH1, NABP1, CGN, CUX2, NHS, STYK1, CRMP1, PLN, CFAP46, SNAPC1, CROT, GLI4, NRP1, SLC3A1, MFGE8, GGCT, SLC7A6, ISG20, CXCL10, CLIP4, CHGA, SHISA5, PIK3C2G, DYRK3, CRYL1, ELF4, RGS1, COPRS, DMXL2, PIK3R1, RHBG, SLITRK6, EDNRA, XPR1, CSF2RB, GANC, CPE, MYH10, RSBN1, PUM3, DHRS3, FREM1, BMPER, SKP1, LYPD5, DEGS1, SEMA3D, GPC6, XRN2, ARSI, EPDR1, DSE, CCL26, RGS5, TYK2, KCNA6, NEDD4L, CASZ1, SLC26A3, EFNA3, STAT1, CAPG, MAP4K4, C1R, LGI2, PTDSS1, TGM2, PAK3, EOGT, NEK2, HIP1R, KAZN, SLC37A2, TMEM106C, ITGA11, AXIN2, FKBP5, PROX2, ZNF804B, BFAR, MTF1, RALBP1, KIF13B, PLEKHA4, TUFT1, ATP13A4, SLC29A4, ARL4D, UNC13B, TRABD2B, VCPIP1, MMP24, PTPRZ1, CRIM1, PLPPR5, HCRTR1, EPHX1, CLDN1, LSP1, CNKSR1, CRISPLD1, ARHGEF5, TMEM26, TMEM140, MESP2, GNAT1, IL2RA, CXADR, GHSR, CMTM4, CEP89, LURAP1L, LAMB1, GPNMB, MROH5, DAPK1, SHROOM3, GFRA2, SLITRK4, SPAG17, TBC1D9, KCNH2, CD5L, ELF3, KBTBD11, EIF2AK2, LTBP1, KLF9, CERK, BCAS4, CFAP157, TNFRSF18, TRAPPC10, TM4SF1, KIAA1549L, MAP1B, RWDD2A, TPBGL, MAFB, P2RY14, SEZ6L, PLXNC1, IGSF1, CCDC60, DHCR24, PROM2, GPCPD1, SLC25A48, RUFY4, ARID5B, IFT56, PARD6G, DAB2, CD274, XAF1, BPI, FABP7, SLC40A1, INHBB, MSH2, SIGLEC15, SFXN1, STK4, LYN, PATJ, INSIG1, FSD1, PARP10, MX1, PXDN, WDR86, PRDM8, TRIB3, DAXX, PLOD2, NCS1, IHH, DGKD, SLC27A6, RIPOR3, SLC68A1, ENTREP1, IQGAP2, DDX52, LOXL4, TAF4B, C1QTNF1, SSC4D, IFI35, PROB1, MYCL, TJP2, SGCZ, ADAMTS7, WNT7B, GAA, IRF7, USP25, CELF2, PYGO1, IGSF5, FJX1, TRIM56, VCAN, ALAS1, PTGS1, ALS2CL, PVR, VANGL1, APLNR, COL4A6, LRATD1, AGRN, SP5, SPRY2, PODN, LAMP3, NPNT, TRPV2, CLIC1, MFAP3L, RNASEL, PABPC1L, EIF4EBP1, SPTBN2, NUPR1, CCNJL, TRIOBP, PDP1, GABARAPL1, LMTK2, IRF9, SLC22A4, CELF4, PLEKHA1, AHCYL2, NCAM1, SBK1, CMTM7, NRXN2, TMEM200C, OCLN, HEYL, SLC38A2
Column: 40104_2025_1318_MOESM2_ESM.xlsx-S16-Unnamed_15; 40104_2025_1318_MOESM2_ESM.xlsx-S30-Table_S30_Statistics_of_DEGs_regulated_by_chromatin_accessibility_and_H3K27ac

Genes (641): PALM3, KDF1, CIB1, AGXT, SLC5A11, NABP1, ATL3, ANXA10, FOXO1, SLC25A27, RNF186, RGS1, IL15RA, RSBN1, LYN, LEAP2, GPLD1, WNT7B, ADRA2B, TENT5C, CDC42EP2, UGCG, HAL, SCPEP1, BMX, ECI2, DDO, COL28A1, SGK1, TMBIM1, LMTK2, SLC52A3, ARHGAP17, CUX1, ETS2, SLC68A1, BHLHE41, RAB20, NPC1, PNPLA2, GGT1, PNPLA1, EFHD1, TRPM3, ARHGEF16, ATP13A4, MB21D2, PER2, ANKRD66, TMEM40, UBC, RNASEL, ALS2CL, ACVR1B, GMPR, TMEM45B, TUFT1, SDS, FAM221A, IFI44, FAM76A, SLC24A4, SH3GL2, TNFSF13B, KIF13B, FAM167A, ARHGEF38, EPHX1, RPP25, NOSTRIN, ADORA2B, ITPRID2, BCL2L15, IRF9, CDH1, IKBKE, CFAP221, SH2D3A, DKK1, SLC26A7, BCAT1, GLRX, MARVELD3, HERC6, MTUS1, DHCR24, CCDC159, KCNK5, LBP, FADS2, CHMP4C, ARMCX4, SNAPC1, TDRD9, SLC38A2, PNPT1, CDS1, ASL, NDRG1, PARD6B, ARID5A, ATP9A, USP54, HOXB5, EVA1C, LARS2, SLFN12, OXSR1, ARPC1B, HSH2D, PMAIP1, IL1R2, RHBG, STAT1, CEBPB, BST2, UBE2L6, UNC13B, SLC3A1, LY6E, IFIT3, CCDC6, LY6H, KRT80, DHCR7, MAL2, SPINK7, MRS2, SACK1G, ABCC5, VIPR2, TTLL6, TMEM116, PRIMPOL, TINAGL1, TNFSF15, PFKFB4, TFRC, ABLIM3, UNC93A, LOXL4, HIGD1A, SLC9B2, PITPNM1, SYNJ2, CLDN3, MSLN, MAT2B, SPATA9, CALCOCO2, TRIB3, CXCL10, PLAC8, CCDC149, ZBTB10, POF1B, IL1RN, SP5, FAABTP, PLEKHA1, MOCS1, SLC16A4, SLFN11, PPFIBP2, KIF1A, TPK1, EIF2AK2, RTP4, ZNF274, INHBA, SPRY2, LAD1, CMTR2, PRICKLE3, IGSF5, HCRTR1, EPSTI1, GIPC2, ITGB8, ISG15, LSR, FOSL2, PVR, TOR3A, GRB7, RHBDL2, IRS2, SLC18A2, ERBB2, PPA1, PCK1, FGR, FAM174B, ABHD1, ARMC12, STARD5, EPB41, CMPK2, EFNA1, RPS6KA3, PTPRJ, GAREM1, CD53, DOCK5, CXCR1, MYO1E, SHROOM3, PTPN22, CRYL1, CDHR5, ELF1, CDC50B, CRIM1, PISD, ANGPTL8, CTSV, JADE2, ARL4D, NLRC5, AMACR, CTH, SACK1A, FMN1, MYO1D, ENPP4, WWC1, ITGB6, KRTCAP3, CACNG1, ZNRF2, DRAM1, FADS6, CLIC1, TGM2, CRYAB, STK4, CREM, KLF5, PLEKHA7, GABARAPL1, PSMB9, VCPIP1, CLYBL, NFIL3, HS3ST1, RSAD2, HMGCR, OSGIN1, DUSP1, BICDL2, SLC5A6, IFIT2, EPCAM, GLIS3, TRAPPC10, SEMA4B, TLCD1, CRB3, CDH16, TRIM25, TC2N, TSPAN1, IP6K2, FOS, MST1R, GCHFR, CADM1, ACP3, CLDN1, MYCBP2, RIMS2, STOX2, PIR, ADAR, DUSP4, TSPAN33, ARHGEF5, RBMX2, EPAS1, MX1, EPHA1, MSMO1, FBXO33, MET, CMTM4, MEGF9, HIF1A, PSTPIP1, COBL, UBA7, CDCP1, SAMD9, NHSL1, PARP10, ACADS, TTF2, PIK3C2A, FRAT2, PSD4, FOXQ1, TRIM26, MYO5B, TREX1, DEGS1, PARP3, CASZ1, ELF3, IVNS1ABP, BST1, SMURF1, TNFAIP2, HIP1R, PAPSS2, OSMR, RASGEF1A, AGR2, MTARC2, RASEF, BICDL1, FOXP2, RIMKLB, RNF19B, PKP2, DYSF, TMEM106C, STXBP3, HKDC1, TTR, SLC25A33, HMOX2, ERBB3, LRATD2, LRRC1, AIFM1, CEBPD, DUSP14, IL20RA, HEXB, PIWIL4, ZCCHC2, LGI2, BMPR1B, TSPAN13, TCEA3, SERPINA11, CCNB3, RAB29, ANK3, DGKD, BCL2A1, MFGE8, TNFAIP8, PRSS8, ACOT8, FUT4, CCDC158, PPP1R3G, SLAMF7, TMC4, LAMP3, NET1, POLD3, FGD4, APOBEC1, MKRN2OS, PPM1D, CLDN4, TYK2, CD9, GADD45B, FABP3, RALBP1, PML, STK17A, LIMK2, TRAFD1, ANGPTL4, PSMB8, PAX8, KCNIP3, CEP295NL, FAM107A, RALGPS2, SOX17, SH2D4A, HNF1A, IL6ST, RNF128, GALNT12, CLCA2, TRIM21, PLEKHG3, SBNO2, SLC35F3, ASGR2, PLEKHG6, MS4A8, IRF1, ISG20, IFI6, FKBP5, FZD5, SNAP91, RUBCN, FAM81A, MAFK, BMP6, CFLAR, ENTREP1, RAP1GAP, NT5C3A, EHHADH, BTC, PTGS1, ZFYVE27, SDSL, RHOBTB2, NGFR, SPTBN2, TIMP2, RAB3B, WARS1, HERC5, MERTK, PIK3R3, SLC25A30, ALOX12, NPDC1, FXYD4, PATJ, CASP7, RIMKLA, MANBA, NUPR1, FAM13A, SLC28A1, HAVCR2, S100G, ACMSD, MTF1, PPM1L, GCA, GINS2, UBALD2, IFI44L, CMTM7, SYNRG, TAP2, MX2, IDH2, IFIT5, LIPH, RORC, TTLL1, F11R, FAM111B, ABCC3, RNF213, MAP2, DDX52, SLC5A9, RFC2, AGXT2, SLC37A2, SLC25A38, AGRN, MAD2L2, NAALADL2, RAB17, QSOX1, PSMA2, IRF7, MEP1B, TOX2, RGS2, PRRG4, INSIG1, CITED2, KIAA1217, SHISA5, DAXX, CROT, ACSS1, TTC29, FAM110A, EMB, MC4R, FGF9, SUSD4, CAPG, FHIP1A, CNP, XPR1, GANC, RAB25, USP25, ARHGEF28, BLVRB, SLC2A1, CPT1A, IL27, SLC9A2, QPRT, VAV1, SFXN1, SOWAHB, PPP1R9A, CBLC, PLLP, RNF152, SLC23A1, PEBP4, NMNAT3, CYSTM1, CIITA, TGFA, SDC4, SLC39A2, ATP2C2, FOXA2, ZBP1, PIK3C2G, ABHD2, AGTRAP, CNKSR1, SLC60A1, CCDC125, FRY, TCHH, EHD4, SEMA6A, SYNE2, OCLN, DHX58, SLC45A3, IRF6, CTSZ, SCNN1B, ABCB10, CLN3, NAMPT, SLC7A1, DMD, BSN, NLRX1, SLCO2A1, DHRS3, CCDC82, TMEM125, SERTAD1, GM2A, CCND3, PDP2, MYH14, RIGI, NUAK2, DENND2D, TMCC3, PPL, GATM, ABHD17C, SLC36A2, IL15, UPB1, TMEM106A, NIBAN1, RPH3AL, CXCR2, HOOK1, MYZAP, FAS, IGF2BP2, SLC5A1, TJP3, EXOC3L4, SPP1, PGD, CLIP4, ELF4, CA4, VWA7, PSMF1, TIPARP, TRIP10, B3GNT6, HOOK2, CD274, AQP11, TOGARAM2, SLC16A11, ZFP36, UCK2, DUSP2, GJB2, SLC46A3, SPATS2L, PGK1, IFIH1, CDSN, TBC1D9, ASGR1, DCDC2, SOAT1, GGCT, SLC35C1, ERLN, CGN, MLKL, NR1D1, PLCXD2, CSDC2, ENPP1, LGALS3BP, SGPP2, C5AR2, NDRG4, PARP9, SUSD1, PARN, RCAN1, LSP1, IFNE, TLR5, NIBAN2, TBC1D2, STYK1, PROM2, AQP8, ARID5B, SLC44A4, HNF1B, MBTD1, SQOR, TMEM184A, LAG3, IL6R, TDRD7, CACNG4, FIBIN, ACP5, PAQR5
Column: 40104_2025_1318_MOESM2_ESM.xlsx-S17-Unnamed_2

Genes (101): PRPS2, TCN1, PKDCC, SLC27A4, FITM2, TMEM212, SOX7, SLC26A3, GREB1, RIMS1, SLC22A23, DRC11, TNFRSF13C, FLNC, GALNT1, PLCD1, PROM1, ECE2, ALOX5, FBLN7, ABCG1, DISP1, NUDT7, ANKRD24, GXYLT2, AHDC1, MYCL, GHR, DIAPH2, TMPRSS4, SSUH2, GPCPD1, NLGN2, LCORL, FAM177B, ZNF157, COXFA4L2, RAPGEFL1, CRIPTO, ARHGEF19, HSPB8, VNN1, SLC25A15, TMEM98, VILL, ZBTB3, NFE2L2, FAM221B, IL33, ANGPTL2, ST3GAL2, TMEM252, SPAG6, RTN2, DST, CHST14, DNAH1, LDLRAD3, CCNB1, SLC66A1, RBBP8NL, DEUP1, ZNF185, TCAIM, TTC7A, EFHC1, ATP10D, PLA1A, ALDH18A1, LPGAT1, MMP12, NDRG3, IL17RD, DTNA, CD79B, ANO10, NRARP, PAQR7, CIDEA, KLHL14, EFHB, KCNC3, MAST2, DPYSL4, TMEM52, DNM3, DRC2, NCS1, DENND2A, SLC29A1, RBP1, THBS1, SESN3, METTL9, IGSF9, COL4A6, STX1A, SLC4A4, SPDEF, CRMP1, BNC2
Column: 40104_2025_1318_MOESM2_ESM.xlsx-S17-Unnamed_3

Genes (33): CRABP2, DTX1, COL7A1, ISLR, MMP2, COL3A1, DPEP3, NPR3, BGN, CLMP, GLT8D2, OTOF, KCNA6, LHFPL2, SPARC, LRRC4B, P2RY14, EFCC1, DENND2A, NRXN3, NTM, SFRP2, GALNT17, WNT16, PTPDC1, HOXA10, ARSI, FAM163A, ZNF514, CELF2, GCNT4, HS3ST3A1, SYK
Column: 40104_2025_1318_MOESM2_ESM.xlsx-S17-Unnamed_5

Genes (368): RNF39, DNM1, AHDC1, TRANK1, CELF2, SMARCD3, MYH14, SLCO4C1, LDLRAD3, SOX17, LNPEP, TMBIM1, ZNF608, PIM3, IRS2, ZNF703, FREM1, PSMF1, TGFB2, CDKN2AIP, WNT7B, ACSS1, FOXS1, SLC2A1, FUNDC1, TGM2, UST, GHR, NAMPT, RNF114, CSF2RB, PPIF, WWC1, PPL, CD274, PAX8, PLD4, CCDC60, FGR, LRRC30, CMTR2, THBS2, BNC2, RIGI, LAYN, LPGAT1, MTA3, MET, PPA1, SEMA3F, STAT1, PGK1, POP1, ENPP4, PCSK5, RNF152, PNPT1, HR, TNFSF10, NHS, DHX58, IFIT3, ZNF385D, GRHL2, ARMC12, RNF19B, OLFM1, SKIDA1, WFDC1, ISG20, SDK1, IL6R, COL1A2, GINS3, TRABD2B, NYNRIN, TTF2, C1QTNF3, TRIM25, CLEC2L, SMTN, F3, HNF1B, TMTC1, TTLL6, CCNJL, GHSR, KGD4, SFXN1, PRDM8, MNMIP1, RNF213, ARL4D, MOB3B, TRIM56, UPB1, GABRB1, KRT5, SCARA5, RAP1GAP, METTL9, ACP5, MFGE8, NFIL3, SULF2, CTSV, NPC1, OGFR, FGFR1, FCN1, GPRIN3, TDRD7, CFLAR, RBBP8NL, IRF9, CEP295NL, GRB7, RASD2, TAGAP, PDK4, TRAM2, PML, TRIOBP, TNFSF15, LOXL1, ANGPTL2, NDRG4, SLC28A3, MYZAP, APCDD1, RGS2, TRIP10, TPRG1, GAS7, CORO2B, TNFAIP2, SPON1, KHNYN, MAFF, EMILIN2, CACNA1G, CCN6, HOXA10, DAGLA, PSD4, CXXC5, KRT80, PKNOX2, DBN1, JDP2, TCEA3, MAFB, CFAP91, ANO4, HOXB5, EMID1, RTN1, IFIT5, REV3L, IFI6, ISLR, ARPC1B, KLF9, ANGPTL4, DACT2, SLC44A4, PLK2, FHIP1A, MUC4, CASZ1, SLC25A33, FGF10, SGK1, PLEKHG3, SHISA5, SPARC, HS3ST1, LRRC17, KCNK5, GADD45G, ESR1, LSP1, DST, CCDC80, LDB2, KLF4, SPDEF, FKBP5, ARHGEF17, NT5DC2, PNMT, EPSTI1, CRIM1, SERTAD1, CHN2, IQGAP2, FAT2, ADAM19, LEPR, CD276, HERC6, CDC42EP2, SLC25A28, CD9, RSAD2, NTS, CTDSPL, EPCAM, IL18BP, ISG15, PGR, GALNT15, DENND2A, PIK3R3, SORCS2, IGF1, C1R, CMTR1, PSMA2, SLC3A1, EIF2AK2, IFNE, NEK2, PROM1, IHH, VIPR2, MEDAG, SQOR, JADE2, PAPPA, ASRGL1, UBE2L6, EPHB3, FOXQ1, PIK3R1, NPR3, FOS, DTNA, SLC34A3, DOCK5, HRH1, TRIM21, COL5A3, TFAP2C, KCNE4, DRC11, MSX2, TRIB3, COL26A1, IFI44L, GREB1, UGCG, KLF6, FAM174B, KIF1B, LURAP1, FBXO33, RGS1, KLF5, FADS2, TMEM252, SUSD6, OLFM2, CCN4, SSUH2, STOML1, ARHGEF16, ROR2, SLC15A3, SFRP1, SDC4, EVA1C, UBA7, ZNF423, ADA2, DKK1, BMPR1B, DRAM1, ADRA2A, IFIH1, CHST11, NAV1, OLFML3, CLDN7, MKI67, COL16A1, EFHD1, GADD45B, RBKS, NCKAP5L, HERC5, PARP9, TNFRSF18, SMOC2, CEBPD, ATAD1, DISP1, UAP1, TSHZ3, TFRC, CAPG, HOXD11, CROCC2, SMTNL2, GXYLT2, INSIG1, SAXO2, FGF21, UMAD1, ALDH1A2, CYSTM1, TXNIP, RHOBTB1, AXIN2, SESN3, FOXA2, TRAF1, FAM178B, GPT2, CUX1, TENT5B, SCIMP, XRN2, FAM13A, TSPAN1, ELF4, STRADB, ZBTB16, HOXD10, MX1, PGM5, ROR1, MCL1, COL5A2, TMEM125, BHLHE41, COBL, DHRS3, KRT7, CD109, LAG3, RASD1, LSR, HIP1R, ADAMTS3, ARHGEF6, HNF1A, CDK1, CLDN4, SHROOM3, PKDCC, TRERF1, PRR15, CTNS, HSPB8, HMOX2, SFMBT2, IFIT2, RTP4, ANXA2, ZNFX1, LY6E, MEIS3, COL3A1, IRF1, IL6ST, PGD, FOSL2
Column: 40104_2025_1318_MOESM2_ESM.xlsx-S25-Unnamed_15; 40104_2025_1318_MOESM2_ESM.xlsx-S30-Unnamed_5

Genes (170): DACT2, RNF114, CUX1, PML, IFIH1, UAP1, GINS3, TRIM25, DHRS3, UMAD1, GALNT15, LY6E, SDC4, PNPT1, HIP1R, IFIT3, WFDC1, IFIT2, TMTC1, EPSTI1, FUNDC1, TRIB3, SFMBT2, CFLAR, PPA1, IL6ST, SHISA5, IRF9, SERTAD1, ZBTB16, ACSS1, RIGI, UBE2L6, LAYN, PRDM8, ZNFX1, FHIP1A, SUSD6, SQOR, BHLHE41, KHNYN, ANGPTL4, FKBP5, EFHD1, IFI44L, KLF9, RASD1, CDC42EP2, IFIT5, OGFR, KLF6, IFI6, IRS2, XRN2, C1R, NHS, LRRC30, TRIP10, LNPEP, FCN1, SLC3A1, IL6R, MEDAG, TRANK1, IRF1, KIF1B, TMBIM1, SDK1, DKK1, HS3ST1, EVA1C, RGS1, HERC6, SLC25A28, KLF4, FAM178B, UBA7, CRIM1, JADE2, FOS, SMTN, CAPG, NFIL3, LSP1, JDP2, PARP9, CYSTM1, ARL4D, ARMC12, ADRA2A, MCL1, TNFAIP2, SLC15A3, CTDSPL, RNF213, SCARA5, STAT1, TNFSF15, RBKS, GHSR, WNT7B, MOB3B, CD274, EIF2AK2, LAG3, MAFF, TENT5B, ATAD1, DHX58, TAGAP, FBXO33, TRIM21, PGK1, PSMA2, CMTR2, RNF152, FOXS1, CMTR1, RNF39, RGS2, RNF19B, RSAD2, UGCG, TDRD7, PPIF, IL18BP, PDK4, RTP4, MAFB, CEP295NL, FGR, RASD2, SFXN1, SLC2A1, KRT80, TRIM56, PGD, ZNF608, KCNE4, NDRG4, ISG20, TGM2, TRIOBP, PNMT, CDKN2AIP, ADAMTS3, TXNIP, INSIG1, TNFSF10, FGF10, TTF2, PPL, NAMPT, MNMIP1, STRADB, SHROOM3, HERC5, FOSL2, ELF4, CEBPD, RTN1, TPRG1, ISG15, DRAM1, GADD45B, PSMF1, STOML1, MX1, CTSV, TRAF1
Column: 40104_2025_1318_MOESM2_ESM.xlsx-S26-Table_S26_Overlap_of_the_known_DEGs_and_the_gene_associated_with_the_DPs; 40104_2025_1318_MOESM2_ESM.xlsx-S28-Table_S28_Overlap_of_the_gain_DP_and_enhancer_target_DEGs_in_the_ERE_and_CON_group; 40104_2025_1318_MOESM2_ESM.xlsx-S30-Unnamed_8; 40104_2025_1318_MOESM2_ESM.xlsx-S33-Unnamed_1

Paper: PMC12784515 (part 4 of 7)
